Source: Rummagene, which extracts columns of genes from supplementary tables. Genes are given as human symbols even where the study used another organism, and not in the table's order.

Genes (6): NR1I2, NFKB1, CYP3A4, ABCB1, CYP3A5, CYP3A7
Column: jcm-12-04454.pdf-0-Gene

Genes (9): ABCB1, IL3, PPIG, NFKB1, CTLA4, SLC35A2, NUDT15, POR, NR1I2
Column: jcm-12-04454.pdf-1-GENE

Paper: PMC10342352
